Paper: PMC10272203
Source: Rummagene, which extracts columns of genes from supplementary tables. Genes are given as human symbols even where the study used another organism, and not in the table's order.

Column: 41598_2023_Article_36191.pdf-9-Unnamed_1
Genes (15): CLN3, FGFR3, SRFBP1, DAD1, GDE1, SETX, RFX2, FANCD2, PTCH2, SLC15A3, COX15, UBE2D2, SMC2, PLD1, CHCHD4

Column: 41598_2023_Article_36191.pdf-9-Unnamed_10
Genes (11): TSG101, NFYB, WBP1, UBE2D2, BUB1B, TIMM13, SOD1, RPH3AL, TIMM17A, MAS1, AURKB
